Gene lists read by software from the paper's tables and supplementary files (Rummagene). Names were converted to human gene symbols, whatever the organism studied; row order is not kept.

Genes (86): KIT, ABL1, CLK1, PRKG1, CDK2, PTK2, SRPK2, LCK, DDR2, KDR, DYRK1A, RPS6KA3, BTK, AKT1, CLK2, GRK2, ROCK2, GRK5, FGFR3, MST1R, HIPK2, CDKL5, FES, VRK1, NTRK1, ROS1, DDR1, CSNK1G2, GSK3B, MAPK9, TEK, CDK5, MET, CSNK1A1, PDK1, BMX, CDKL2, CDK12, ITK, DYRK3, ZAP70, EGFR, MAPK8, CDK6, HIPK3, FGFR2, SYK, CSK, CLK4, JAK1, MERTK, ROCK1, LMTK3, DYRK2, INSR, PTK6, HCK, TTBK1, AKT2, CSF1R, CDK16, NTRK2, SRPK1, NTRK3, MAPK10, PKN1, SRC, FGFR4, CLK3, CDKL3, TNK2, RET, FGFR1, CDK8, ABL2, JAK3, CDK7, ALK, FLT3, CDK4, TYK2, VRK2, STK32A, CDK9, IGF1R, PTK2B
Column: ci4c01260_si_001.xlsx-compound_split-Unnamed_2

Genes (78): PLK4, PAK3, MYT1, SLK, PIM1, MKNK2, ERN1, PLK1, PLK2, ULK2, MARK2, CHEK1, MKNK1, DAPK2, RIPK1, BUB1, STK24, PRKAA2, IRAK4, PAK4, MST1, BMPR2, NEK7, MAP2K1, STK26, AAK1, ULK1, MAP4K1, BRAF, LIMK1, DCLK1, TBK1, NEK1, PASK, PAK1, IRAK1, MAP2K7, MAP4K4, STK3, MELK, EIF2AK2, BMPR1B, ULK3, ACTR2, MARK3, MAP3K5, TP53RK, MAPKAPK2, PIM2, CDC7, MAPKAPK3, BMP2K, NEK2, STK17B, DAPK1, STK25, DAPK3, MAP2K6, LIMK2, AURKC, GAK, IRAK3, PAK5, EIF2AK3, TTK, PAK6, RIPK2, MAP3K20, MAP2K4, STK10, STK17A, PLK3, OSR1, CHEK2, ACVR1, CASK, ILK, TNIK
Column: ci4c01260_si_001.xlsx-compound_split-Unnamed_10; ci4c01260_si_001.xlsx-random_split-Unnamed_10

Genes (88): GSK3B, RET, TNK2, HCK, NTRK2, MST1R, PDK1, CDK7, VRK1, DDR2, TTBK2, CDK2, GRK5, CDK8, CSF1R, CSK, DYRK3, FGFR1, JAK3, CDK16, FGFR4, FGFR2, PKN1, SRPK2, MAPK10, SYK, MAPK8, PTK2, KDR, NTRK1, ABL2, VRK2, SRC, ZAP70, ABL1, CLK4, LCK, FLT3, GRK2, CDK6, CDK9, SRPK1, TYK2, CDKL2, PTK6, RPS6KA3, CSNK1G2, CLK3, CDKL3, DYRK1A, CDK5, FES, KIT, JAK1, FGFR3, BTK, CDK4, DDR1, CLK2, CLK1, PRKG1, TTBK1, ITK, CDKL5, DYRK2, PTK2B, EGFR, CDKL1, MET, LMTK3, STK32A, MAPK9, IGF1R, NTRK3, AKT1, CSNK1A1, ALK, HIPK2, HIPK3, MERTK, ROS1, INSR, AKT2, CDK12, ROCK2, ROCK1, BMX, TEK
Column: ci4c01260_si_001.xlsx-random_split-Unnamed_2

Genes (56): CDK9, MAPK9, MST1, ULK3, IRAK1, BUB1, ILK, JAK3, GRK2, DYRK3, MAPKAPK3, MET, HIPK3, LIMK1, MAP2K1, ACVR1, SLK, MAP3K5, CHEK1, BRAF, ERN1, ABL2, DDR1, ROS1, GRK5, CDK12, CDK2, CLK4, LIMK2, RIPK1, NTRK1, TYK2, TNIK, MARK2, FGFR1, STK17A, RPS6KA3, ZAP70, ROCK1, VRK1, TNK2, ROCK2, JAK1, IRAK4, RIPK2, AAK1, AKT2, DYRK2, BMPR1B, DDR2, DYRK1A, PIM2, DAPK1, DCLK1, SRC, MAP3K20
Column: ci4c01260_si_001.xlsx-kinase_split-Unnamed_2

Paper: PMC11684025
